Gene lists read by software from the paper's tables and supplementary files (Rummagene). Names were converted to human gene symbols, whatever the organism studied; row order is not kept.

Genes (116): ACTB, ACTG1, ACTG2, ACTN1, ADAMTS1, ADAMTS6, ADAMTS9, ADGRF5, ADGRG1, ADIRF, ADM, AEBP1, AGR2, AGR3, AHI1, AKAP12, AKAP9, AKR1B1, AKR1B10, AKR1C1, AKR1C2, AKR1C3, AKT2, ALCAM, ALDH1A1, ANAPC11, ANGPTL4, ANKRD26, ANKRD28, ANXA1, ANXA10, ANXA2, ANXA3, ANXA4, AP1S1, AP2S1, APCDD1L, APLP2, APOC1, APOE, APP, APRT, AQP1, ARGLU1, ARHGAP29, ARHGAP36, ARMCX3, ARPC1A, ASAH1, ASPH, ASPN, ATF3, ATF4, ATF5, ATOX1, ATP1A1, ATP1B1, ATP5F1D, ATP5MC1, ATP5MC3, ATP5MF, ATP5MJ, ATXN7L3B, AURKAIP1, AXL, AZGP1, BACE2, BASP1, BAZ2B, BCAM, BCAP29, BCAT1, BDP1, BEX2, BEX3, BEX4, BGN, BHLHE40, BLVRB, BNIP3, BRI3, BSG, C11orf96, C12orf75, C16orf89, C19orf33, C1R, C1S, C5orf46, CA12, CADM1, CALD1, CALR, CALU, CAMK2N1, CANX, CAPZA2, CAV1, CAV2, CAVIN1, CAVIN3, CCDC80, CCDC85B, CCL20, CCL21, CCNB1, CCND1, CCNL2, CCT2, CCT5, CD151, CD24, CD55, CD59, CD63, COXFA4L3
Column: jci-133-169653-s102.xlsx-Table_S3-Table_S3_-_The_union_of_epithelial_DEGs_from_all_patients_related_to_Figure_2
Caption: Supplemental tables 1-8

Genes (118): CD9, CDCP1, CDH1, CDH11, CDH13, CDK6, CDKN2A, CEACAM5, CEACAM6, CEBPD, CENPX, CFTR, CHCHD10, CHCHD2, CHD2, CHI3L1, CHPT1, CISD3, CITED1, CITED2, CKAP4, CKB, CLDN16, CLDN18, CLDN3, CLDN4, CLDN5, CLDN7, CLEC11A, CLIC1, CLIC3, CLIC4, CLTB, CLU, CMYA5, CNN3, CNOT2, COA3, COL18A1, COL1A1, COL1A2, COL3A1, COL4A1, COL5A1, COL5A2, COL6A1, COL6A2, COL6A3, COL7A1, COL8A1, COL9A3, COPG1, COX5B, COX6B1, COX7A1, CPE, CPLANE1, CPQ, CPVL, CRABP1, CRIP2, CRLF1, CRYAB, CRYBG3, CSGALNACT1, CSNK1E, CST1, CST3, CST6, CSTB, CTHRC1, CTNNAL1, CTSB, CTSE, CTSL, CTSZ, CXCL12, CXCL14, CYBRD1, CYP1B1, CYSTM1, DAB2, DAD1, DAPK2, DBI, DBN1, DCBLD2, DCN, DDR1, DDX17, DEPP1, DHRS3, DIO1, DIO2, DMBT1, DMKN, DNAH11, DOCK9, DSP, DST, DSTN, DUOX2, DUSP5, DUSP6, DYNC1LI2, DYNLL1, ECM1, EDIL3, EEF1B2, EFNB2, EGR1, EIF4EBP1, EIF5A, EIF6, ELF3, ELL2, ELOB, EMP1
Column: jci-133-169653-s102.xlsx-Table_S3-Unnamed_1
Caption: Supplemental tables 1-8

Genes (117): ENO1, ENPP1, ENTPD1, ENTREP1, EPAS1, EPCAM, EPS8, ERRFI1, ETFB, F3, FABP4, FABP5, FAM3C, FAM3D, FAP, FBLN1, FBN1, FBXO17, FCGBP, FCGRT, FGFR2, FHL1, FHL2, FIS1, FKBP10, FKBP2, FLNA, FN1, FNDC1, FOSB, FOXC2, FOXE1, FOXQ1, FSCN1, FSTL1, FTH1, FTL, FXYD3, G0S2, GADD45A, GAGE2A, GAPDH, GATAD1, GBP1, GCSH, GDF15, GGCT, GJA1, GJB2, GLS, GLUL, GMDS, GNAS, GNB2, GNG11, GOLGA4, GOLGA8A, GOLGA8B, GOLGB1, GOLM1, GPNMB, GPRC5A, GPX2, GPX3, GPX4, GPX8, GRAMD2B, GRN, GSN, GSTA1, GSTP1, GTSF1, H2AJ, HBB, HDLBP, HES1, HHEX, HHIP, HILPDA, HINT1, HMGA1, HNRNPH1, HOOK2, HOOK3, HOPX, HSBP1, HSP90B1, HSPA5, HSPB1, HSPG2, ICAM1, ID1, ID3, ID4, IER3, IFI27, IFITM3, IGF2BP2, IGFBP3, IGFBP4, IGFBP5, IGFBP6, IGFBP7, IGFN1, IGSF1, IL13RA2, IL33R, INAFM1, INHBA, INMT, INSR, IRS1, ITGA11, ITGA2, ITGA3, ITGA5, ITGB1
Column: jci-133-169653-s102.xlsx-Table_S3-Unnamed_2
Caption: Supplemental tables 1-8

Genes (112): ITGB5, IYD, JPT1, JUP, KCNJ15, KCNJ16, KDELR1, KDELR2, KIAA1217, KLF5, KLF6, KRIT1, KRT14, KRT15, KRT16, KRT17, KRT18, KRT19, KRT20, KRT5, KRT6A, KRT6B, KRT7, KRT8, LAMB1, LAMTOR4, LAPTM4A, LARP6, LCN12, LCN2, LDHA, LDHB, LENG8, LGALS1, LGALS3, LGALS3BP, LGALS4, LIPG, LMNA, LMO3, LMO7, LONRF2, LOX, LOXL1, LRP2, LRRK2, LTBP1, LTBP4, LUM, LYZ, MACF1, MAFB, MAL2, MALL, MAOA, MAP1B, MAP4K4, MARCKS, MARCKSL1, MATN2, MDH2, MDK, MDM2, MDM4, MET, MFAP4, MFGE8, MGAT4B, MGAT4C, MGP, MGST1, MGST3, MIEN1, MIF, MLPH, MLXIP, MME, MMP1, MMP10, MMP14, MMP2, MMP7, MPZL2, MRPL52, MRPS23, MRPS34, MRPS6, MSRB2, MT-ATP6, MT-CO2, MT-ND1, MT-ND3, MT1E, MT1F, MT1G, MT1H, MT1M, MT1X, MT2A, MTCH1, MTUS1, MUC1, MUC13, MUC15, MXRA5, MXRA7, MXRA8, MYDGF, MYL9, MZT2B, N4BP2L2, TMT1A
Column: jci-133-169653-s102.xlsx-Table_S3-Unnamed_3
Caption: Supplemental tables 1-8

Genes (118): COXFA4, COXFA4L2, NDUFB2, NDUFC1, NDUFC2, NEBL, NEDD8, NELL2, NEXN, NFIA, NFIB, NFIC, NKTR, NKX2-1, NMB, NME1, NME4, NMU, NNMT, NOP10, NPC2, NPNT, NQO1, NR2F1, NR2F2, NR4A1, NRP1, NTM, NTRK2, NUCB2, NUP107, NUPR1, OCIAD2, OGA, OGN, OTOS, P4HA2, P4HB, PAEP, PAGE2, PALLD, PATJ, PAX8, PBX1, PCOLCE, PCP4, PCSK1N, PCSK2, PDAP1, PDCD5, PDE5A, PDE8B, PDGFRB, PDIA3, PDIA6, PDK4, PDLIM1, PDLIM4, PDPN, PDZK1IP1, PEBP1, PEG10, PERP, PEX1, PGF, PHB1, PHGDH, PHGR1, PHLDA2, PHLDA3, PHLDB2, PHPT1, PI3, PITX1, PKHD1L1, PKM, PLA2R1, PLAC8, PLAC9, PLAU, PLAUR, PLBD1, PLEC, PLOD1, PLOD2, PLPP2, PLPP3, PLS3, PNISR, PODXL, POLR2J, POLR2L, POP7, POSTN, PPFIBP1, PPIB, PPIC, PPP1R14B, PPP1R9A, PRDX1, PRDX2, PRDX4, PRDX5, PRELID1, PROS1, PRRX1, PRSS23, PRSS3, PSMB3, PSMB5, PSMD8, PTCH1, PTMS, PTN, PTPRB, PTTG1IP, PTX3, PXDN
Column: jci-133-169653-s102.xlsx-Table_S3-Unnamed_4
Caption: Supplemental tables 1-8

Genes (116): RAB11FIP1, RAB13, RAB21, RAB25, RAB3IP, RABAC1, RAC1, RAI14, RAP1GAP, RAPGEF3, RBM25, RBM47, RBM5, RBP4, RCAN1, RCN1, RCN2, REG1A, REG1B, REG3A, REG4, RGL3, RGS16, RHEB, RHOC, RHOD, RNASE4, RND3, ROMO1, RPL19, RPL4, RPL7, RPL7A, RPL8, RPS12, RPS16, RPS17, RPS2, RPS4Y1, RPS5, RPS7, RRAGA, RRAS, RRBP1, RTN4, RUFY3, S100A1, S100A10, S100A11, S100A13, S100A14, S100A16, S100A2, S100A6, S100A9, S100P, SAA1, SAA2, SAMD4B, SASH1, SCD, SCG5, SCPEP1, SCX, SDC2, SDC4, SEC61G, SELENBP1, SELENOM, SELENOP, SELENOW, SEM1, SERF2, SERPINA1, SERPINB3, SERPINB4, SERPINE1, SERPINE2, SERPINF1, SERPINH1, SFN, SFRP1, SFTPB, SGCE, SH3GLB1, SLC16A3, SLC20A1, SLC25A13, SLC25A23, SLC25A29, SLC25A37, SLC25A5, SLC25A6, SLC26A4, SLC26A7, SLC34A2, SLC35E3, SLC44A1, SLC5A3, SLIRP, SLPI, SMIM22, SNAP29, SNX1, SNX22, SOD3, SORBS2, SORD, SOX4, SPANXB1, SPARC, SPARCL1, SPINK1, SPINK4, SPINK5, UQCC5
Column: jci-133-169653-s102.xlsx-Table_S3-Unnamed_5
Caption: Supplemental tables 1-8

Genes (116): DYNC2I1, SPINT2, SPON2, SQSTM1, SRI, SRRM2, SRSF11, ST3GAL5, ST6GAL2, STARD10, STC1, STC2, STX12, SYNE1, SYNE2, TACSTD2, TAGLN, TALDO1, TANC1, TARS1, TBC1D15, TBX3, TCEAL4, TCEAL9, TCIM, TENM1, TES, TESC, TFCP2L1, TFF1, TFF3, TFPI, TFPI2, TG, TGFBI, TGM2, THAP7, THBS2, THY1, TIMM8B, TIMP1, TIMP2, TIMP3, TINAGL1, TKT, TM4SF1, TM4SF4, TMC5, TMED9, TMEM141, TMEM158, TMEM238, TMEM54, TMEM59, TMEM98, TMSB10, TNFRSF11B, TNFRSF12A, TPD52, TPD52L1, TPI1, TPM1, TPM2, TPM4, TPO, TPPP3, TPST1, TPT1, TRIB1, TRIO, TRMT9B, TSC22D1, TSHR, TSHZ2, TSPAN1, TSPAN8, TSTD1, TTC3, TUBA1A, TUBA1B, TUBA1C, TUBB, TUBB3, TUFM, TWIST1, TXN, TXNL1, UACA, UBE2S, UQCR11, UQCRH, USP54, UTRN, VCAM1, VCAN, VCL, VDAC1, VEGFA, VIM, VMP1, VWF, WARS1, WDR11, WEE1, WFDC2, WSB1, YBX3, YWHAE, ZBED2, ZBTB16, ZCCHC12, ZFC3H1, ZFP36L1, ZG16B, ZNF568, ZNHIT1
Column: jci-133-169653-s102.xlsx-Table_S3-Unnamed_6
Caption: Supplemental tables 1-8

Genes (76): AAK1, ADIRF, ALDH1A1, ATP1A1, C16orf89, CALR, CCN1, CD24, CHCHD10, CITED2, CKB, CLIC3, CPQ, CRABP1, CRYAB, DIO1, DIO2, EGR1, EGR2, FCGBP, FHL1, FOSB, GADD45B, GBP1, GCSH, GLUL, GPX3, ID1, ID2, ID3, ID4, IER2, IPCEF1, IYD, KLF6, KRT7, KRT8, MAFB, MT1E, MT1F, MT1G, MT1H, MT1X, MT2A, NDUFB1, NDUFB2, NR4A1, NUPR1, OTOS, PAX8, PCP4, PEBP1, PLA2R1, PLCG2, PRDX1, RAP1GAP, RGS16, RPL17, SELENBP1, SLC25A29, SLC26A4, SLC26A7, SNRPN, SOD3, SORBS2, SORD, SYNE1, TFCP2L1, TFF3, TG, TMT1A, TNFRSF11B, TPO, TSHR, ZBTB16, ZFP36
Column: jci-133-169653-s102.xlsx-Table_S4-Table_S4_-_Upregulated_genes_in_four_epithelial_subtypes_related_to_Figure_3
Caption: Supplemental tables 1-8

Genes (87): ANXA1, APLP2, APOC1, APOE, ARHGAP36, ARMCX3, BHLHE41, CADM1, CAMK2N1, CD47, CD55, CD9, CHPT1, CITED1, CLU, COL8A1, CPE, CST6, CTSH, CXCL14, CYP1B1, DAPK2, DHRS3, DSP, DUSP5, DUSP6, ECRG4, EIF4A2, ELF3, ENTPD1, EPCAM, FRMD3, FUCA1, GABRB2, GGCT, GSN, HBEGF, IGSF1, INMT, ITM2B, LCN12, LMO3, LONRF2, LRRK2, MET, MGST1, MPZL2, MTUS1, NELL2, NPC2, OCIAD2, PCSK1N, PCSK2, PDE5A, PDLIM1, PDLIM4, PERP, PRDM1, PROS1, PRR15, QPCT, RAB27A, RPS4X, S100A6, SARAF, SDC4, SERPINA1, SFTPB, SLC34A2, SPINT1, SPOCK2, ST3GAL5, STXBP6, TACSTD2, TCERG1L, TCIM, TESC, TMEM243, TMEM59, TMEM98, TNFRSF12A, TPD52L1, TSC22D1, TXNIP, UCP2, ZCCHC12, ZFP36L1
Column: jci-133-169653-s102.xlsx-Table_S4-Unnamed_2
Caption: Supplemental tables 1-8

Genes (49): AGR2, AGR3, AKR1C3, ANP32A, ANXA2, AREG, CEACAM5, CEACAM6, CFL1, CLIC1, COX4I1, EEF1B2, FABP5, FDPS, FTL, FXYD3, GPX2, GSTP1, IFI27, IL32, JPT1, KRT18, KRT19, KRT8, LGALS3, LGALS4, LYZ, MPC2, PFN1, PPIA, PPM1G, REG4, RPL18, RPL19, RPL27, RPS2, RPS7, S100A10, S100A11, S100A14, S100A16, S100P, SFN, SPINK1, TIMM8B, TM4SF1, TPD52, TXN, TXNDC17
Column: jci-133-169653-s102.xlsx-Table_S4-Unnamed_4
Caption: Supplemental tables 1-8

Genes (188): ADM, AEBP1, AHI1, AKR1B1, ANGPTL2, ASPN, ATXN7L3B, BGN, BST2, BUD31, C1QTNF3, CALD1, CALU, CASD1, CAVIN3, CCDC144A, CCDC34, CCT2, CDH11, CDK14, CDK6, CNOT2, COL12A1, COL18A1, COL1A1, COL1A2, COL3A1, COL4A1, COL4A2, COL5A1, COL5A2, COL6A1, COL6A2, COL6A3, COXFA4L2, CTHRC1, DCN, DST, EDNRA, EIF3K, EIF4EBP1, ELN, EMP3, ENAH, ENC1, ENO1, EPB41L2, EPS8, ESM1, F2R, FAM114A1, FAP, FBL, FBLN1, FBN1, FBXO17, FILIP1L, FLNA, FRS2, FSCN1, FSTL1, FXYD1, G0S2, GAPDH, GATAD1, GNG11, GPNMB, HM13, HTRA1, IFI27, IFITM3, IGFBP7, INHBA, ISG15, JAG1, KCNK6, KDELR2, KRIT1, KRR1, LAMA4, LAPTM4B, LDHA, LGALS1, LIMA1, LOX, LRP1, LTBP4, LUM, MAP1B, MARCKS, MATN2, MDFI, MDK, MDM2, MFAP2, MFAP5, MGP, MMP14, MMP2, MRPS30, NNMT, NOTCH3, NR2F2, NRP1, NSD3, NUP107, OGN, OLFML2B, OTULIN, P4HA1, PCOLCE, PDAP1, PDGFRA, PDGFRB, PEX1, PKM, PLAC9, PLD3, PLIN2, PLPP1, PLTP, POSTN, PPP1R14A, PPP1R9A, PRRX1, PRSS35, PSMA7, PSMD8, PTCH1, PTN, PXDN, QKI, RAB21, RAB32, RAB3IP, RABAC1, RAC1, RAD21, RAI14, RALA, RCN3, RPS12, RPS16, RPS19, RYR1, SAMD4B, SEM1, SEPTIN7, SERPINE1, SERPINF1, SERPINH1, SGCE, SH3BGRL3, SHOX2, SLC16A1, SLC16A3, SLC25A13, SLC29A1, SLC35E3, SPARC, SPON2, STMN1, SUPT5H, TBC1D15, TBCB, TFPI, TFPI2, TGFB1, TGFBI, THBS2, THY1, TKTL1, TMEM158, TMSB10, TNFAIP6, TPM4, TRIO, TSHZ2, TSPAN8, TUBA1A, TUBA1B, UCHL1, VCAN, ZEB2, ZFC3H1, ZNF260, ZNF568, ZNF704
Column: jci-133-169653-s102.xlsx-Table_S4-Unnamed_6
Caption: Supplemental tables 1-8

Genes (58): ALDH1A1, ATP1A1, CCND2, CHCHD10, CPQ, CRABP1, DIO1, DIO2, EGR1, EID1, FCGBP, FOSB, GNAS, GPX3, H3-3A, HMGN3, ID1, ID3, ID4, IER2, IPCEF1, IYD, JUN, JUND, MPPED2, MT1F, MT1G, MT1H, MT1X, NDUFB2, NR4A1, OTOS, PBX1, PKHD1L1, PRDX1, PTMA, RPL10A, RPL22, RPL3, RPL7, RPL7A, RPS28, RPS4X, SDC2, SLC26A4, SLC26A7, SLC4A4, SLC5A8, SMOC2, SOD3, TFCP2L1, TFF3, TG, TMT1A, TPO, WDR83OS, ZBTB20, ZFP36
Column: jci-133-169653-s102.xlsx-Table_S5-Table_S5_-_List_of_genes_in_each_module_along_inferred_trajectory_by_monocle3_related_to_Figure_5
Caption: Supplemental tables 1-8

Genes (96): ARMCX3, ATP5MG, ATP5MJ, ATP5PD, ATP6V0E1, ATRAID, B2M, BRK1, BTF3, C19orf33, CAPG, CCND1, CD151, CD40, CD47, CDH2, CDH6, CEACAM6, CEBPB, CHMP5, CITED1, CLTA, CST3, CTSC, CTSD, CXCL2, CYBA, CYP1B1, DCSTAMP, DRAP1, EDF1, EIF1, FAM3C, FN1, FXYD3, GPX4, GRN, HSPB1, IGFBP6, ISG20, KRT19, KTN1, LAMB3, LCN6, LGALS3, LGALS3BP, LMNA, LY6E, MFGE8, MGST3, MORF4L1, MRPS21, MYL12A, NDUFS5, PDIA4, PDIA6, PHLDA2, POLR2L, POMP, PRDX5, PRNP, PRSS23, PSAP, QPCT, ROMO1, RPL13A, RPL23A, RPL28, RPL37, RPS13, RPS23, RPS27L, RPS29, S100A16, S100A4, S100A6, SCG5, SEC11A, SERF2, SLC25A37, SLPI, SMIM26, SPRY1, SRSF9, SUMO2, TM4SF1, TMBIM4, TMBIM6, TMED10, TMEM256, TMSB4X, TNFRSF12A, TRMT112, TSPAN13, UQCRQ, WSB1
Column: jci-133-169653-s102.xlsx-Table_S5-Unnamed_1
Caption: Supplemental tables 1-8

Genes (91): ADGRF1, ADIRF, AFF1, ANXA3, ARLN, ATF3, ATP1B1, ATP8A1, BCAM, BTG2, CAV1, CD24, CD59, CEBPD, CFLAR, CIRBP, CITED2, CLDN3, CLN5, COMMD6, COX6A1, COX8A, COXFA4, CXADR, DMKN, DSTN, DUSP1, EEF1A1, EFNA1, ENTREP1, ERH, FLRT3, FOS, FOXQ1, GJA1, GLUL, GOLGA8A, GOLGA8B, GPRC5A, GRAMD2B, GSTP1, HMGN2, HOPX, ID2, KCNJ15, KCNJ16, KLF6, LPCAT2, MT1E, NDUFA1, NDUFB4, NTRK2, PCP4, PCSK2, PDCD4, PDE8B, PLPP3, PNISR, PNKD, PPDPF, PPP1R14C, PSME1, RBM47, RIC3, RPL17, RPL31, RPL38, RPS10, RPS24, RPS25, RPS3, SAT1, SEC62, SELENOF, SELENOH, SLC25A29, SLC44A1, SLIRP, SMDT1, SNRPN, SNX1, SNX22, SORD, SRP14, ST13, TRIB1, TSHR, TXNIP, UQCR10, WFDC2, ZBED2
Column: jci-133-169653-s102.xlsx-Table_S5-Unnamed_2
Caption: Supplemental tables 1-8

Genes (95): ANXA1, ARHGDIB, ASAH1, ATP11A, BEX2, BEX4, C16orf89, C1orf115, CAV2, CCNI, CDC50B, CHPT1, CLIC3, CMTM6, CNBP, CPVL, CRYGN, DDX5, DHRS3, ECRG4, EIF3E, ENTPD1, FKBP2, FRMD4B, GABARAPL2, GGCT, HBEGF, HHEX, IGBP1, INMT, INPP5J, ITM2B, JUNB, KGD4, KLF5, LMBRD1, LMO3, MACROD2, MALL, MET, MPZL2, MTUS1, N4BP2L2, NDFIP1, NDUFA5, NDUFC1, NEDD9, NELL2, NOP53, NPNT, ORMDL3, PAWR, PAX8, PCSK1N, PDIA3, PEBP1, PERP, PLS3, PRDX2, PRR15, PTPRE, RAB11FIP1, RGCC, RPL12, RPL23, RPL24, RPL34, RPL35A, RPL5, RPS3A, RPS6, RPS9, SCPEP1, SDC4, SEC11C, SELENOP, SFTPB, SLC27A6, SPINT1, SPOCK2, SPRING1, ST3GAL1, ST3GAL5, STXBP6, TIPARP, TKT, TMED4, TMEM141, TMEM59, TMEM87A, TPT1, TSPAN1, TXNL1, UBB, UQCRB
Column: jci-133-169653-s102.xlsx-Table_S5-Unnamed_3
Caption: Supplemental tables 1-8

Genes (93): ABHD14A, ADGRG1, AGR2, AP1M2, ATP13A4, ATP5IF1, BDH2, CADM1, CD74, CD9, CDH1, CFI, CLDN10, CLDN4, CLDN7, CLU, COL8A1, CPE, CTNNAL1, DAPK2, DDR1, DOCK9, DSP, DUOX2, DUOXA1, DUSP5, EIF4A2, ELF3, EMB, EPHA4, EZR, FAM20A, FRMD3, FUCA1, GABRB2, GPRC5C, HINT1, HSPA1B, IGSF1, ISCU, KIAA1217, KRT7, KRT8, LCN12, LMO7, LONRF2, LRRK2, LSR, MAL2, MAOA, MBIP, MGAT4C, MRPS6, MUC15, MYH14, NAV2, P4HTM, PAM, PBXIP1, PDE5A, PDLIM1, PLAAT3, PPA1, PROS1, RAB25, RAB27A, REEP5, RPS14, S100A1, S100A14, SARAF, SELENOW, SERPINA1, SKP1, SLC22A31, SLC5A3, SNX5, SPINT2, SRSF5, SYTL1, TCERG1L, TCIM, TENM1, TMEM238, TMEM243, TMEM98, TPD52L1, TSPAN3, TSTD1, VAMP8, VSIG2, ZCCHC12, ZFP36L1
Column: jci-133-169653-s102.xlsx-Table_S5-Unnamed_4
Caption: Supplemental tables 1-8

Genes (96): ACTG1, APLP2, APMAP, APOC1, APOE, ATP6AP2, BHLHE41, CALM2, CALR, CAMK2N1, CAT, CD55, CLDN1, COX4I1, COX7C, CRYAB, CST6, CSTB, CTSB, CTSH, CUTA, CXCL14, DBI, DPM3, DSG2, DUSP6, EIF3L, EPCAM, ERP29, FAU, FIS1, GALNT7, GSN, H3-3B, HACD3, HPN, HSP90B1, IL33R, INHBB, ITGA3, KRT18, LMAN2, MESD, MGST1, MYL12B, NDUFA13, NDUFB1, NDUFB11, NDUFC2, NMB, NME3, NPC2, NPM1, NPW, OCIAD2, PARP14, PDLIM4, PRDM1, RCN2, RGL3, RPL14, RPL19, RPL21, RPL26, RPL36AL, RPL4, RPL6, RPS15A, RPS27, RSL24D1, S100A13, SCEL, SELENOK, SELENOT, SLC25A6, SLC34A2, SOD1, SPCS1, TACSTD2, TBCA, TESC, TM7SF2, TMA7, TMEM123, TMEM14B, TMEM14C, TMEM219, TMEM9B, TMT1B, TOMM20, TPMT, TSC22D1, TSPAN4, UCP2, UQCC5, UQCR11
Column: jci-133-169653-s102.xlsx-Table_S5-Unnamed_5
Caption: Supplemental tables 1-8

Genes (6): GNG5, LRPAP1, PGRMC1, RPL15, SLIT3, SPCS2
Column: jci-133-169653-s102.xlsx-Table_S5-Unnamed_6
Caption: Supplemental tables 1-8

Genes (95): ADAMTSL1, ADM, ANAPC11, ARL6IP5, ATP5MK, BAALC, BEX3, BNIP3, BST2, C19orf53, CA12, CARD16, CAVIN1, CCDC85B, CCL20, CD274, CD44, CD68, CDCP1, CEACAM5, CFB, CLEC2B, CLIC1, COXFA4L3, CXCL1, CXCL3, CXCL5, CXCL8, EPB41L3, EREG, ERO1A, FKBP1A, FTH1, GAGE1, GDNF, GSTO1, HCFC1R1, HMGA1, HS3ST3A1, IFI35, IFI6, IFITM3, IL32, IL6, ISG15, JPT1, MAGEA6, MT2A, NAMPT, NDRG1, NEDD8, NNMT, NQO1, OAS1, PDZK1IP1, PI3, POPDC3, PPIA, PRSS3, PSMB9, PSME2, PTX3, REXO2, RHOG, RPL10, RPL27, RPL27A, RPL39, RPLP1, RPLP2, RPS21, RRAGA, S100A10, SAA1, SAA2, SERPINB4, SERPINB7, SERPINE1, SNRPD2, SOD2, SPAG4, TAGLN2, TCEAL8, TIMP1, TMEM158, TMEM230, TMEM258, TNFAIP2, TNFSF10, TNIP3, TNNT1, TOMM7, TXN, UBE2L6, UBL5
Column: jci-133-169653-s102.xlsx-Table_S5-Unnamed_7
Caption: Supplemental tables 1-8

Genes (77): AKR1B1, APCDD1L, C12orf75, C1R, C1S, C5orf58, CA9, CARD19, CASP4, CD163L1, CLDN11, COX7B2, CRIP1, CSAG1, CTAG2, CTSA, CTSL, CXCL12, DHRS2, DNER, EVI2A, FAH, FAM133A, FAM9B, GAGE12H, GAGE2A, GJB2, GTSF1, IFI27L2, IFI44L, IL13RA2, IL4I1, KIAA1549L, LAYN, LMO1, MAGEA12, MAGEC2, MME, MMP1, MMP10, MYCT1, MYEOV, OAS2, OR51B5, OSMR, PAEP, PAGE1, PAGE2, PAGE2B, PAGE5, PDPN, PKM, PLAUR, PLIN2, PNMA5, PTGFR, RGS17, RPL10L, SAA4, SBSN, SERPINE2, SLC16A3, SLC1A3, SNRPB2, SPANXB1, SPANXD, SPHK1, SPOCK1, SRPX, STC1, TEX13C, TFF2, TOX2, TRIML2, UGT2B7, VKORC1, XAGE2
Column: jci-133-169653-s102.xlsx-Table_S5-Unnamed_8
Caption: Supplemental tables 1-8

Genes (24): ANGPTL4, ANXA2, ARPC3, CDA, CT55, CXCL6, G0S2, IFI27, IFITM1, LRRC38, MAGEC1, NAA11, NLGN4X, OAS3, OST4, PLAT, PLP2, POLD4, RPL36A, RPS17, SPANXC, TEX101, TFPI2, VIM
Column: jci-133-169653-s102.xlsx-Table_S5-Unnamed_9
Caption: Supplemental tables 1-8

Genes (95): ABI3BP, ADAMTS12, AEBP1, AKAP12, AKR1C3, ANLN, ANTXR2, AP2S1, ARL2, ARPC1B, ASPM, ATP5F1E, CAVIN3, CCDC107, CD70, CD99, CDKN3, CENPE, CENPF, CEP55, CERCAM, CHN1, CKAP4, CLEC11A, CLMP, COL6A1, COL6A2, COL6A3, COPZ2, DEPDC1, DKK3, DPYSL2, EIF6, ELOB, EMP3, ENO1, FKBP10, FRMD6, FXYD5, GAS1, GGH, GTSE1, HAS2, IFIT3, IFITM2, KDELR2, KIF14, KIF23, KIF4A, KNL1, LGALS1, LOXL1, LPAR1, LTBP1, LY96, MAGEA3, MAGEA4, MDK, MFAP4, MIF, MMP2, NCAPG, NES, NUCB2, NUSAP1, OLFML3, PAPPA, PCOLCE, PGAM1, PGK1, PRC1, QPRT, RAC1, RALA, RCN1, RPLP0, RPS5, RTL8C, SCG2, SEC61G, SEMA5A, SERPINF1, SERPINH1, SGO1, SH3BGRL3, SLC2A1, SMIM3, SSR4, TACC3, TMEM132A, TMSB10, TPI1, TTK, TUBA1C, TUBB6
Column: jci-133-169653-s102.xlsx-Table_S5-Unnamed_10
Caption: Supplemental tables 1-8

Genes (73): ADAMTS6, AK5, AKR1B10, AKR1C1, ANPEP, ARL4C, AURKA, AURKB, BIRC5, CCNB2, CDC20, CDCA2, CDCA3, CDCA8, CENPA, CFL1, CKAP2L, CMKLR1, COLEC12, DAB2, DAD1, DLGAP5, EMP1, FTL, GAPDH, GPX2, HGF, HJURP, HMMR, IFFO1, IFI16, INAFM1, ITGA10, ITGA5, KIF20A, KIFC1, KITLG, LDHA, LGALS4, LOXL2, LSP1, MAGEB2, MAP1A, MKI67, MMP14, NEK2, NUF2, PBK, PDLIM2, PFDN4, PFN1, PIMREG, PLK1, PTN, RAB31, REG4, RFX8, RPL29, RPL35, S100A11, S100P, SNAI2, SPINK1, SYTL2, TCEAL9, TFF1, TFPI, TIMP2, TOP2A, TROAP, TYMP, UBE2C, WNT5B
Column: jci-133-169653-s102.xlsx-Table_S5-Unnamed_11
Caption: Supplemental tables 1-8

Genes (94): ACTA2, AKT2, ASPN, ATXN7L3B, BARX1, C1QTNF3, C1QTNF4, CADM4, CALB1, CAPNS1, CCN2, COX5B, COX6C, COX7A1, CRISPLD1, CROCC, DACT1, DDX3X, DESI2, DLX5, EID2, ENPP1, EPHA3, ESM1, FBXO27, FKBP5, FMOD, FXYD1, GATA6, GPC3, GPI, GSK3A, GSTM3, HAPSTR1, HMGN1, HNRNPUL1, HSPB6, IGF1, IGFBP5, IGFBP7, IQGAP2, KATNA1, KCNIP1, KCTD15, KCTD20, LGALSL, LRFN1, LTBP4, MATN2, MED29, MEGF8, MGP, MMP16, MYMX, NFATC2, NFIA, NFIB, NRK, NUPR1, NXPH4, OGN, PAF1, PDLIM3, PLAC9, POLR2I, PRSS35, PTCH2, PTGIS, PTPRR, RACK1, RBP1, RPL11, RPL18, RPS12, RPS27A, RSPH9, RYR1, SASH1, SBSPON, SELENOM, SESN3, SFPQ, SGCD, SHC2, SHISA2, SLC29A1, TMEM176A, TMEM176B, TRAM1, USP7, YIPF3, ZC3H7A, ZNF536, ZNF704
Column: jci-133-169653-s102.xlsx-Table_S5-Unnamed_12
Caption: Supplemental tables 1-8

Genes (90): AARD, ACTN4, AGO3, ARHGAP15, ARL4A, B9D2, CASD1, CD3G, CDK14, CDK6, CNN1, COL14A1, COL21A1, COX6B1, CRMP1, DLL3, DLX6, DYRK1B, EIF3K, EPS8, FAIM2, FAM133B, FBL, FBXO17, FIBIN, FOXC1, FRS2, GPX7, HBA1, HOXA7, HOXD8, HOXD9, ISYNA1, KCNMB4, LAPTM4B, LGR5, LRRC17, LY6K, MDFI, ME1, MEOX2, MTCH1, MYL6, NACA, NDP, NFIX, NR2F2, NTRK3, PFDN5, PHACTR2, PIM1, PKN1, PLBD1, PLD3, PLXDC2, PNLDC1, PRRX2, PSMD8, PTCH1, QTMAN, RAB21, RARRES2, RASSF2, REG1A, REG3A, RERG, RPL41, RPS16, RPS19, RRP36, SH2D3C, SIRT2, SLAIN2, SLC7A10, SLX4IP, TBC1D22B, THY1, TKTL1, TRHDE, TRIL, TSPYL2, TUBB2B, TWF1, UCHL1, VAV3, WLS, YBX1, ZDBF2, ZNF420, ZNF567
Column: jci-133-169653-s102.xlsx-Table_S5-Unnamed_13
Caption: Supplemental tables 1-8

Genes (97): ACTG2, ADAMTS2, BCAT1, BEND6, BET1, BGN, C11orf96, CALD1, CD109, CD63, CD81, COL27A1, COXFA4L2, CPSF6, CREB3L1, CTHRC1, CXCR4, DDR2, DMBT1, DNM1, DPT, DSE, ETHE1, FABP3, FBLN1, FKBP7, FLNA, FOXC2, FOXD1, FUS, GLIPR1, HM13, HTRA1, HYCC1, IGFBP2, JAM2, JAM3, LAMA4, LUM, MAP1B, MFAP2, MICAL2, MSRB3, MYO9B, NEXN, NID1, NRP1, PAPSS2, PARK7, PARVB, PDLIM7, PLTP, PMEPA1, PSMD7, PTPRC, PXDN, RCN3, RGS3, RNF144A, RPL18A, RPL30, RPL36, RPL8, RPL9, RPS15, RPS2, RPS8, RRBP1, RXRG, SEMA3C, SFRP1, SH3PXD2A, SHMT2, SLC52A1, SOX4, SPAG17, SPARCL1, SRD5A3, STK17A, SULF1, TCEAL7, TCF4, TGFB1, TGFBI, TMEM45A, TNS3, TPM4, TRIO, TSPAN8, TTC3, TTLL7, TUBA1B, TUBB, UBA52, WTIP, ZNF117, ZNF428
Column: jci-133-169653-s102.xlsx-Table_S5-Unnamed_14
Caption: Supplemental tables 1-8

Genes (87): ADAMTS1, ANGPTL2, ANTXR1, ARPC1A, BIN1, BST1, BUD31, C1orf54, CCDC102B, CCDC144A, CCDC167, CDK4, COL12A1, COL18A1, COL3A1, COL4A1, COL5A1, COL5A2, DNAJC21, DNM1L, DST, EBF1, EBF2, EMILIN1, EPB41L2, EPHB2, EVA1B, FBN2, FEZ1, FGFR1, FKBP14, FLNC, GEM, GPX8, GRAMD1A, HIC1, HIF3A, IGF2BP3, IMPA2, INHBA, KRAS, LHFPL2, LIMA1, LMCD1, LRP1, MARCKS, MSC, NREP, OLFML2B, OTULIN, P3H1, P4HA1, PAFAH1B3, PEAK1, PGM3, PHGDH, PHLDB1, PLXDC1, PMP22, PRDX4, PSMC4, RAB32, RAMP2, RASSF8, RPL13, RPS20, SACS, SCRN1, SEM1, SEPTIN7, SMTN, SQLE, SRM, SRP72, SRPK1, STMN1, TAGLN, TBCB, TMEM119, TNFAIP6, TRERF1, TSHZ2, TUBA1A, VCAN, YIF1B, ZFC3H1, ZNF655
Column: jci-133-169653-s102.xlsx-Table_S5-Unnamed_15
Caption: Supplemental tables 1-8

Genes (92): ADGRA2, AHI1, ANKIB1, APLP1, ATP5MF, BNC2, BOD1L1, CCDC34, CDH11, CEP135, CEP85L, CNOT2, COL16A1, CPSF4, CRISPLD2, CSAD, CUL7, CYGB, DCTN2, EDNRA, EIF4EBP1, ENC1, EXT1, F2R, FADS2, FAM114A1, FILIP1L, FNBP4, FREM1, FRYL, FSTL1, GDF11, GLI2, GPNMB, GTPBP10, HMCN2, IL33, IRAK3, ITGA1, JAG1, JARID2, KCNK6, KLHL42, LBR, MCAM, MDM2, MED13L, MFAP5, MMP23B, MRPS10, MRPS12, MSX1, NCKAP5L, NOTCH3, NSD3, NUP107, OLFM2, PAICS, PMM2, PPP1R9A, PTCD1, PTPRB, PTPRT, RABAC1, RNF152, RNF8, SEPTIN6, SGCE, SHKBP1, SHOX2, SLC35E3, SLC38A2, SMURF1, SPARC, SSC5D, STEAP2, STK38, SYNPO2, SYT11, TPM2, ZCCHC24, ZEB2, ZFHX4, ZFP30, ZNF345, ZNF382, ZNF383, ZNF736, ZNF780B, ZNF790, ZNF829, ZNF850
Column: jci-133-169653-s102.xlsx-Table_S5-Unnamed_16
Caption: Supplemental tables 1-8

Genes (95): ACVRL1, ADAMTS5, ADD1, AFF3, AGT, ANO4, APCDD1, ART4, ATP5F1B, CCT2, CIBAR1, CILK1, CLIP3, CNKSR3, COL1A2, COL4A2, COLGALT2, DCHS1, DDHD2, ECM2, EDIL3, ELOVL4, EMCN, ENAH, FAABTP, FBN1, FBXL7, FBXW8, FOXS1, GATAD1, GLI1, GNGT1, GUCY1A1, GUCY1A2, GULP1, HECA, HEYL, HLX, HOXA10, HOXC9, IRGQ, KAZALD1, KCNE4, KLF2, KMT2B, KRIT1, KRR1, LAMA2, LGR4, LHFPL6, LHX9, MIER1, MRPS30, NEFH, NUMBL, PDAP1, PLEKHA2, PLEKHG2, PLP1, PLPP1, PRAME, PTGER1, QKI, RAB3IP, RAD21, RASL11B, RBM48, RHOQ, RUNX1T1, S1PR2, SAMD4B, SCN9A, SHPRH, SLC16A1, SLC25A13, SMIM10, SPON2, SUPT5H, TBC1D15, TIMM50, UBA2, USP46, VPS50, YEATS4, ZNF292, ZNF302, ZNF318, ZNF451, ZNF566, ZNF568, ZNF570, ZNF571, ZNF573, ZNF585A, ZNF703
Column: jci-133-169653-s102.xlsx-Table_S5-Unnamed_17
Caption: Supplemental tables 1-8

Genes (94): ABCA6, ACTB, ADAM12, ANK2, ARFGAP1, ASPH, ATF7IP2, ATP5MC2, C12orf57, CALU, CCDC88A, CCNA2, CDKN2A, CFAP69, CHCHD2, CHODL, CLIC4, CMTM3, COL1A1, COL5A3, COLGALT1, COX7A2, DCN, DLK1, DSEL, DYNLL1, EEF1B2, ELN, FABP5, FADS1, FAP, FHL2, FILIP1, FRMD4A, FSCN1, GLIPR2, GLT8D2, GNG11, GOLT1B, GYPC, HTRA3, ITM2C, KDELR3, LAPTM4A, LIMS1, LOX, MAGEA10, MX2, MXRA5, MXRA8, NICOL1, NPPC, NUDT1, OAF, PAK4, PDGFRA, PDGFRB, PEX1, PHLDB3, PKDCC, PLEKHH2, PLOD1, POSTN, PPP1R14A, PRRX1, PSMA7, PSMG3, PYCR1, RAI14, RECQL, RPS18, RPS7, RPSA, SEC61B, SEZ6L2, SFRP4, SRPX2, ST3GAL4, STEAP1, TCF7L1, TGFB1I1, THBS2, TMEM217, TPBG, TPX2, TRIB2, TRRAP, TWIST1, TWIST2, XAF1, ZEB1, ZNF260, ZNF529, ZNF92
Column: jci-133-169653-s102.xlsx-Table_S5-Unnamed_18
Caption: Supplemental tables 1-8

Genes (477): ABHD5, ABL2, ACSL1, ACSL3, ACSL4, ACTB, ACTN1, ADA2, ADAM10, ADGRE2, ADGRE5, ADM, AGFG1, AGTRAP, AHR, ANKRD28, ANPEP, ANXA1, ANXA2, ANXA5, ANXA6, AOAH, AP1S2, AP2S1, APLP2, APOBEC3A, APOL6, AQP9, AREG, ARFGAP3, ARHGAP26, ARHGDIA, ARIH1, ARL4A, ARL5B, ARL8B, ARLN, ASGR1, ATF3, ATG3, ATP13A3, ATP1B3, ATP2A2, ATP2B1, ATP5MJ, ATP6V0D1, ATP6V1B2, AZI2, BACH1, BAZ1A, BCL2A1, BCL3, BCL6, BHLHE40, BLVRA, BNIP3L, BST1, BTG1, BZW1, C19orf38, C5AR1, C9orf72, CAPN2, CARD16, CARD19, CASP1, CASP4, CCL3L1, CCL4L2, CCR1, CCRL2, CD14, CD300E, CD36, CD44, CD48, CD52, CD53, CD55, CD93, CDKN1A, CEBPB, CFD, CFP, CHD1, CIMAP1B, CLEC12A, CLEC4E, CLEC7A, COTL1, COXFA4L3, CPPED1, CRIP1, CSF3R, CSGALNACT2, CSNK1A1, CSRNP1, CSTA, CTDSP1, CTNNB1, CTSS, CXCL2, CXCL3, CXCL8, CYBA, CYBB, CYRIA, CYSTM1, DAZAP2, DDX21, DDX3Y, DDX60L, DENND10, DENND3, DENND5A, DIAPH1, DMXL2, DNTTIP2, DPYD, DSE, DUSP1, DUSP2, DUSP6, DYNLT1, EAF1, EEF1D, EFHD2, EGR1, EHBP1L1, EHD1, EIF3A, EIF4G2, ELL2, ELOB, EMILIN2, EMP1, EMP3, ENO1, EPB41L3, EPSTI1, EREG, ERO1A, ETS2, FAM107B, FBP1, FBXL5, FCER1G, FCN1, FGL2, FGR, FKBP1A, FLNA, FNDC3B, FOSB, FOSL2, FPR1, FPR2, FPR3, FTH1, FYB1, G0S2, GABARAPL1, GAPDH, GBP1, GBP2, GCA, GK, GLIPR2, GLUL, GMFG, GNA15, GPCPD1, GPR132, GRB2, GRINA, GSTO1, H3-3A, H3-3B, HBEGF, HCK, HCST, HIF1A, HK2, HNRNPC, HRH2, HSBP1, HSP90B1, HSPA5, ICAM1, IER3, IFI30, IFI35, IFI44L, IFI6, IFIT3, IFITM2, IFITM3, IFNGR2, IL1B, IL1RAP, IL1RN, IL6R, INSIG1, IQGAP1, IRAK3, IRF1, IRF2BP2, IRF7, IRS2, ISG15, ITGA5, ITGAM, ITGAX, IVNS1ABP, JAML, JARID2, JMJD1C, KDM6B, KDM7A, KLF10, KYNU, LAP3, LAPTM5, LCP1, LCP2, LDHA, LDLR, LGALS1, LGALS2, LILRA5, LILRB1, LILRB2, LILRB3, LITAF, LPCAT1, LRRK2, LST1, LTA4H, LY6E, LYZ, MAFF, MAP2K3, MAP3K2, MAP3K20, MAP3K8, MAPK6, MARCO, MBOAT7, MCEMP1, MCL1, MCUB, MEGF9, METRNL, METTL9, MGAT1, MGST1, MIDN, MIF, MMP19, MPEG1, MPHOSPH6, MT1X, MT2A, MX1, MX2, MXD1, MYD88, MYL6, MYO1F, MYO1G, MYO9B, NAMPT, NAPA, NCF1, NCF2, NDRG1, NFE2L2, NFIL3, NFKB1, NFKB2, NFKBIA, NFKBIZ, NINJ1, NLRP3, NOP10, NR4A3, NRGN, NUP58, OAS2, OAZ1, OLR1, OSCAR, OSM, OXSR1, P2RX4, PABPC1, PARP14, PCBP1, PCNX1, PDE4B, PFDN5, PFKFB3, PFN1, PGAM1, PGD, PGK1, PHLDA1, PHLDA2, PID1, PIK3AP1, PIM1, PIM3, PKM, PLAC8, PLAUR, PLEK, PLEKHG2, PLIN2, PLK3, PLSCR1, PNP, PNPLA8, PNRC1, POLE4, POLR2L, POR, PPIF, PPP1CB, PPP1R15B, PPP4R3A, PRELID1, PRKCB, PSEN1, PSMA4, PSMB3, PSME2, PTGS2, PTK2B, PTP4A2, PTPRE, QSOX1, RALGDS, RARA, RASGEF1B, RBM47, RBMS1, RCBTB2, RELT, RETN, RILPL2, RIPK2, RIPOR2, RIT1, RNASE2, RNF144B, RNF19B, RNF213, RPS17, RPS9, RXRA, RYBP, S100A10, S100A12, S100A4, S100A6, S100A8, S100A9, SAMSN1, SAT1, SDC4, SDF2L1, SEC61G, SECTM1, SEMA6B, SERF2, SERP1, SERPINA1, SERPINB1, SERPINB9, SFPQ, SH3BGRL3, SH3BP2, SHKBP1, SIPA1L1, SLC11A1, SLC16A3, SLC25A37, SLC2A3, SLC36A4, SLC43A2, SLC43A3, SLC44A1, SLC7A5, SLCO3A1, SMCHD1, SMIM3, SOCS3, SOD2, SPAG9, SRGN, STAT1, STAT2, STK10, STX11, STXBP2, SULF2, TAGAP, TAGLN2, TANK, TCIRG1, TET2, TFRC, TGFBI, THAP2, THBD, THBS1, TIMP1, TIPARP, TKT, TLE3, TLR2, TLR4, TMEM123, TMEM167A, TNFAIP2, TNFAIP3, TNFRSF1B, TNFSF10, TNFSF13B, TNIP1, TOM1, TOP1, TP53BP2, TPI1, TPM3, TPM4, TREM1, TRIM25, TSPO, TUT7, TYMP, UBAC2, UBALD2, UBE2D1, UBE2D3, UBE2J1, UBXN11, UPP1, UQCRC1, USP15, USP3, VAMP5, VAPA, VASP, VCAN, VDR, VEGFA, VMP1, VSIR, WARS1, WTAP, XAF1, XBP1, YBX3, YWHAZ, ZBTB43, ZC3H12A, ZDHHC20, ZEB2, ZFP36, ZFP36L1, ZFYVE16, ZMIZ1, ZNF267, ZNF281, ZNF331, ZSWIM6
Column: jci-133-169653-s102.xlsx-Table_S6-Table_S6_-_List_of_signature_genes_of_myeloid_cell_clusters_related_to_Figure_6
Caption: Supplemental tables 1-8

Paper: PMC10231997 (part 1 of 4)
